Source: Rummagene, which extracts columns of genes from supplementary tables. Genes are given as human symbols even where the study used another organism, and not in the table's order.

Genes (5): CADM2, ETV5, MAP2K5, NEGR1, NUDT3
Column: v1.xml-Table_2-Nearest_gene

Paper: PMC3683389
